Source: Rummagene, which extracts columns of genes from supplementary tables. Genes are given as human symbols even where the study used another organism, and not in the table's order.

Genes (405): PPIA, SLC6A5, EGFR, CHRM4, DRD1, HRH1, LCN2, PTGDR2, ADH5, IL1B, SIRT2, CYP2C9, HSD17B1, PRKCD, CAPN2, GABRA1, OXER1, MMP7, MAS1, DYRK1A, ADORA2B, CYP2D6, DRD5, MMP13, FOLH1, CA1, STX3, ABHD5, BMP2K, MC3R, TNF, CASP9, DHFR, MMP1, ANPEP, HTR1A, PARP2, ARG1, CA5B, PTPRC, HDAC4, HDAC11, GRIA2, KIF11, ALOX15, PTGS2, GSTP1, CHRNA4, SLC6A2, NOX1, ADRB2, KDM4C, KDM5B, RORA, CDC25C, ALOX5AP, DPP9, TEK, HTR2A, MMP12, PTPN22, HCAR2, HDAC6, RORB, AKR1B1, PTGS1, ITK, HTR1E, APOBEC3A, CES1, PLK1, AGTR1, HTR6, PRMT6, ANG, SKP1, PDE9A, PSEN2, TUBA1A, CLK1, MAPK9, TACR2, EGLN3, FABP4, YARS1, PDE4D, TLR9, HTR3A, S1PR1, RPS6KA5, TCF3, CA9, THRA, ALB, EPHB4, AKT1, KYAT1, PCK1, GHSR, LGALS3, MMP2, DRD2, KDM5C, ECE1, HMGCR, FOXA1, DDO, HTR1F, RXFP4, HDAC8, HDAC10, PIM3, BAG1, KDM4B, HIF1A, MAOB, PDE4B, RIPK2, PDPK1, STING1, ALPL, PSMB1, HDAC7, OSBPL8, MAPK14, CPA1, ACE2, CAD, HTR2B, GATM, KDM2A, CTDSP1, SIRT1, FLT4, MET, CASP7, RXRG, SORT1, CHRM1, TYMP, ABCA1, LTA4H, ERAP1, KDM7A, CPT1B, PRKACA, AKT3, CES2, GSK3A, TYMS, HCAR3, NR1I2, NFE2L2, HCRTR1, TLR8, RHEB, HSD17B10, CDC25A, KLF5, FGFR1, CAPN1, CDC25B, TDP2, GPR35, HSP90AA1, KDM1A, SLC16A3, PIM1, PTGER2, MPO, CSNK2A1, ABL1, APEX1, TAS1R3, SLC6A3, TOP1, SETD7, CA13, NR2F2, HTR1B, CYP3A4, CDK5, SLC16A1, KCNK9, MMP8, CA5A, PARP10, NR1H2, AMD1, SRD5A2, BCAT2, ADRA2B, NR3C2, PPARG, NOTUM, PLEC, HSD11B1, CMA1, RNPEP, PYGM, RARA, SOD2, MMP3, AGTR2, HTR2C, RXRB, CTSD, NR2E3, PARP1, APOA2, DUSP3, PNPLA2, PKN2, SERPINE1, AHR, HTR7, RET, CBS, ADRB1, PTGES, PLA2G1B, NTRK3, ROCK2, AKR1C3, FPR2, CYP1A2, PPARD, DAO, PRKCG, C8G, CA14, LNPEP, OAT, MC4R, IL13, ITGB3, SLC6A4, CSK, CDK2, PLA2G2E, ABCG1, SRC, AAK1, CTSK, PRDX5, ADAM10, AGT, RAC1, REN, CSNK2B, HDAC2, CA7, DNMT1, F13A1, TRIM24, PLA2G2A, CHRM5, CA2, HSPA1A, S1PR2, ABCG2, GRB2, RXRA, GRK2, CTSG, NOS3, DCK, S100A9, PRKCB, BLM, MME, PAWR, MIF, KDM6B, NR1D1, METAP2, ICAM1, CTSB, CLK4, KDM4A, S100A8, CA6, PTPN2, MTNR1B, CA3, TOP2A, HRH3, FABP3, RFK, EGLN1, TDP1, MAOA, TDO2, BRS3, ICMT, NQO1, ADIPOQ, PTPN1, GRIN1, CDK5R1, COL1A1, CHEK1, KDM4E, MTHFD1, CACNA1H, HRH2, HTR1D, AGTRAP, MAP3K11, MC5R, NR1H3, KDM3A, UTS2R, TNIK, FDPS, ACHE, PHF8, PRKCE, PTGIR, EDNRB, PDE5A, CHRNB4, MCL1, CPA3, ACTN2, SULT2A1, DRD4, BCHE, PIN1, ITGAV, HDAC3, F2, ZNF536, GBA2, TACR3, FUCA1, CHRFAM7A, SLC22A6, CBR1, PYGL, SHBG, CA12, F10, EDNRA, C5AR1, EIF2AK1, LCK, PPARA, KDM4D, CFTR, ERBB4, TAAR1, PTPN7, PTGDR, GALR3, CYP2C19, ACE, VDR, IGF1R, BMP6, BCL2A1, CA4, TACR1, GSK3B, CCNA2, C1QTNF1, PGF, MAPK10, OPRD1, AKR1A1, APOBEC3G, KDR, EPHX2, DNAJA3, SERPINF2, SLC2A1, PADI4, FABP5, KMO, OPRM1, WDR77, THRB, TTR, NOTCH1, AXL, PAH, MC1R, NFKB1, ABCC1, MDM2, CHRNA7, PAM, CSNK2A2, HDAC1, NMUR2, HTR5A, ADAM17, AKR1C2, CTNNA1, MDM4, RIDA, ATG4B, HPN, GUSB, ATP4A
Column: 41065_2024_348_MOESM2_ESM.xlsx-Sheet1-IAA_targets

Genes (644): NF2, FOXC1, SERPINA7, FSTL3, FANCG, AR, XK, IL6ST, ICAM1, IL17A, PNPLA2, CASP8, TGIF1, GALT, IGF2, MTHFR, FOXO1, HNF1A, TNFRSF11B, CYP2D6, ESRRB, HP, PYY, IL1B, KITLG, CDKN1B, LOX, CDC73, EGFR, RAD50, OXT, IDH1, TWNK, MUC5B, FAS, NPR3, BMPR2, TLR2, NR1I2, CD44, FOXO3, SNAI1, VIM, EIF4ENIF1, KARS1, ESR1, SPINK1, TWIST1, IFNG, E2F1, ICOSLG, CTNNB1, AFP, KRT4, TSC1, TGFBR2, TEK, F2, GGT1, SRC, RAD51, CXCL1, PAX7, RMND1, TGFA, SLPI, NRIP1, SPP1, TP53INP2, GDF9, AHR, ABCA1, JAK1, SYP, BMP6, STON1-GTF2A1L, PTCH1, DES, SIRT6, MT-CO3, POF1B, ABO, KISS1, FMR1, TP73, HLA-B, FHIT, CCND1, STK11, NFKB1, FBLN1, MSH2, DNMT3A, SELL, SLC6A4, KRT18, HLA-DQB1, SQSTM1, GHR, ACE, F3, IRS1, CCL11, ARTN, BMP15, GNRH1, NF1, JUN, KL, SOHLH1, LHB, HSD17B1, TNF, KRT14, RAG1, CASP3, SDC1, RETN, TUBB, WRN, JAK3, TYMP, EDN1, GRIN2B, HSPA1A, CDK7, AGK, IGFBP1, MAP2K1, CCL5, VIP, BRD2, SPARC, ATG7, PIK3CA, FASN, DDX4, BGLAP, LIG4, FSHB, SUFU, CAT, PI3, CRH, OPCML, CXCL9, COL2A1, APOB, XPO1, SNCA, CASP10, AGER, PPARGC1A, SYCE1, FBXW7, TNFSF11, FASLG, JAK2, NPPB, POLG2, SIRT1, KISS1R, SDHB, CXCR4, NR5A1, CYB5A, IGFBP3, SOCS3, DARS2, TG, RRAS2, FGF7, PDGFB, MCM9, CDK4, FGF3, PTEN, TFRC, LEPR, IL10, MCM8, CD8A, JUP, CRP, KNG1, CAV1, LPAR1, KIT, FKBP5, KRT5, FLT4, GFAP, MAPT, IKBKG, FOXL2, GAPDH, NOTCH1, VEGFA, PCSK1, MUC1, MDM2, MME, TNFRSF1B, CGB3, SPIDR, TAC3, IL2RA, RBP4, BRCA1, BDNF, PRKAR1A, OPRD1, CHI3L1, ERBB2, HNF4A, U2AF1, LIN28B, COL1A1, TOPAZ1, PDGFRB, KRT8, NFKBIA, MMP2, BRCA2, CSF3, RECQL4, KEAP1, CD36, MAPK14, CD86, JAG1, MSH4, SERPINA6, GNAS, APP, EPO, PLEC, PALB2, CDH5, MYC, NME1, ACTB, PDE11A, RAD51D, LAMA2, ERCC6, SST, LGALS3, IL3, INS, CXCL10, NR3C1, PRLR, STAT3, APOE, THY1, EIF2AK3, TH, MACF1, AARS2, NKX2-1, NTRK2, MSH6, TLR3, TP63, IL1R1, SIRT3, B2M, MYOD1, CDH2, SERPINC1, SLCO2A1, SLC6A3, CYP19A1, TGFB2, OPRM1, EP300, LGR6, CCR7, PSEN1, FES, CD59, AMBP, SHBG, SMAD4, MMP9, ADIPOQ, PTGS2, KRT10, ARNT, MB, NCAM1, S100A4, FOXP3, GAST, MIF, CD4, RHOA, FDPS, GH1, F9, WT1, LMNA, NES, MITF, NR0B1, CA9, DMC1, CHGA, FGF2, EDNRA, SDHD, GSR, VHL, CYP21A2, CGA, LARS2, BCL6, MT-CYB, GCG, NOTCH3, CALB2, IL6, TGM2, NOBOX, PRKAB1, DSP, SLC31A1, JARID2, BAX, SMARCB1, MT-ATP6, MTOR, CXCL8, CASP9, SMAD2, MAPK3, ADM, ATP1A3, POLG, IL2, HMGB1, UBC, PECAM1, MMP1, PTPN1, CLPB, PIK3R1, CXCL12, BNC1, TPO, XRCC2, NRAS, GRP, MUTYH, PARP1, PAX6, SLC2A4, MFN2, RPS6KB1, RASGRP1, TTN, EGF, GGPS1, TF, INSR, PDGFA, IL5, OTUB1, IL6R, NPM1, COX5A, POMC, NUP107, CEACAM3, FLT1, CTSD, CCR2, IDO1, RARS1, KRT19, ALOX5, HLA-G, MAPK8, RBM12, TXN, TFAM, TYMS, PTK2B, PGF, RECQL, AMHR2, EIF2B2, HCRT, HSPD1, H2AC18, S100B, CCL18, AKT1, EPCAM, IL18, CSF1, APC, DIAPH2, CALCA, PLAUR, LIF, DPP9, FANCM, GLUD1, FIGLA, HMGCR, GSTA1, DCN, SOD2, HSD11B1, KRAS, XDH, ACTC1, BAP1, FSCN1, CDH3, MRPS22, CYP2C9, GATA4, ZSWIM7, HSPA4, ADORA2A, CCR5, FGFR2, ATM, MMP8, TOP1, CXCR2, GHRH, HSP90AA1, BOK, ANXA5, CGB5, KLK3, IL1A, NOS2, CD34, TLR9, F2R, TGFB3, CYP17A1, HTR2A, MECP2, C3, EIF2B5, HGF, FLNA, MKI67, ESR2, IFNA1, PPARA, XIAP, BMPR1B, MPO, GHRL, EXT2, LRRK2, STAG3, IGF1R, AGRP, PLCG1, HNF1B, MUC5AC, BRAF, IL1RN, E2F4, TSC2, YAP1, STAT1, SF1, FLCN, TLR4, TTR, MCL1, ABCB1, NPPA, IFNB1, AKR1C3, CTSB, IGF2R, LDHA, CCL2, HMGA2, PRL, SHOX, PTGS1, IL13, CARS2, LEP, FGF1, BMPR1A, SERPINA3, CXXC5, HIF1A, GNRHR, MMP3, FN1, GSK3B, PPARG, SERPINB5, KRT20, MMP13, LHCGR, DNAH8, THBS1, EIF2B4, ALB, TP53, ENO2, ALDH1A1, GREM1, PON1, EIF2B1, MYOG, PRORP, C14orf39, TERT, CYP3A4, RAD51C, INHBB, PSMC3IP, SMAD3, BMP2, FGFR3, AIFM1, PRKN, CYCS, SIGMAR1, REN, CUL1, PRKCD, NSF, FURIN, MEN1, DNM1L, BCL2L1, NFE2L2, CDH1, S100A1, H1-3, HLA-DRB1, INHA, CCR6, SHC1, NOTCH4, EXT1, SERPINE1, RARA, SELP, RTEL1, APOA1, PTH1R, HRAS, MAPK10, AMH, BCL2, RBL2, ABL1, NTRK1, CSF2, RET, INSL3, WNT1, GPC3, FSHR, MMP7, IFI27, TKT, PLAT, IL4, TSHR, POSTN, AGTR1, CTLA4, MRE11, IGF1, ENG, NOS3, HFE, GAS6, PCNA, RECK, CDKN2B, CD40, SOD1, ARG1, CCK, EIF2B3, SRD5A1, CDKN2A, TGFBR1, IL11, SERPINF1, SOCS2, SPIN1, PHB1, GSTP1, CFTR, CEACAM5, TIMP1, CDKN1A, TRH, MSH5, DPYD, DPP4, BLM, THBD, RUNX2, IGFBP5, MLH1, NPY, MAPK1, HSF2BP, SERPINA1, ITGA2B, HMOX1, WNT5A, ANGPT2, WNT7A, PNPLA6, TGFB1, HSD3B1, TBXA2R, ANGPT1, CCN2, HSD17B4, LPAR2, ADA, RBP1, FANCL, SMAD7, KASH5, HFM1, CHKA, MSN, KRT7, PDGFRA, VEGFC
Column: 41065_2024_348_MOESM3_ESM.xlsx-Sheet1-DOR_gene_targets

Genes (87): EGFR, MIF, LGALS3, HSP90AA1, SLC6A4, SRC, TNF, OPRD1, MMP3, SHBG, TOP1, MMP13, HMGCR, PGF, MCL1, NFKB1, CASP9, AKT1, NFE2L2, PPARA, IGF1R, PTGS1, SIRT1, CYP2D6, MPO, CTSD, CYP2C9, MMP1, ABL1, COL1A1, NOS3, HTR2A, RET, NR1I2, ACE, TTR, PARP1, MMP8, DUSP16, ADIPOQ, TEK, CA9, FDPS, BMP6, SERPINE1, TLR9, PLEC, GSTP1, MDM2, HSD17B1, AGTR1, SLC6A3, FLT4, IL1B, MMP2, BLM, F2, MMP7, TYMP, AHR, MAPK14, GSK3B, HSD11B1, IL13, ARG1, ALB, EDNRA, AKR1C3, CYP3A4, MME, PTGS2, REN, ICAM1, RARA, ABCA1, NOTCH1, PNPLA2, PPARG, PRKCD, CTSB, HSPA1A, SOD2, OPRM1, HIF1A, CFTR, TYMS, PTPN1
Column: 41065_2024_348_MOESM4_ESM.xlsx-Sheet1-Common_gene_name

Paper: PMC11580193
